Source: Rummagene, which extracts columns of genes from supplementary tables. Genes are given as human symbols even where the study used another organism, and not in the table's order.

Genes (279): KLF6, JUNB, TSHZ3, MEN1, HTT, TAF4, CUX2, ZNF217, REST, ZEB1, EPAS1, NANOG, LHX1, BCL6, ELK3, SMARCA4, DDIT3, UBE2V1, FOS, HOXA13, MTPN, SMAD4, SMAD6, MSC, SOX9, ELOA, SOX1, SPDEF, PTF1A, SS18, NFKBIA, CBFA2T2, GATA6, EN1, ATF4, MYCN, CDKN2A, TP53, IRF3, RUNX3, CREB3L3, HIF3A, KLF11, NCOA2, GLIS2, ID3, SREBF1, NKAP, MITF, PDX1, ARID1B, JUND, NKX3-1, HOXB3, ACTN4, TGFB1I1, LYL1, SOX11, ETS1, TEAD4, JUN, SOX12, NUPR1, NCOA1, ID1, RCOR1, HIC1, SIAH2, HEXIM1, MYC, HNF1B, CEBPB, KLF4, SNAI2, GATA2, NKRF, APBB1, SMARCD3, FOXM1, FOSL2, TLE5, HCFC1, ZBTB7A, HDAC2, BHLHA15, SALL1, FOXO3, ZNF467, ATF3, SIM2, USF1, ETS2, TIAL1, RELB, CTNNB1, SMARCB1, FOXO1, NKX2-5, HES1, TAF4B, GLI2, SPIC, CBX5, GABPA, SOX17, SOX21, HNF1A, NFAT5, NCOA4, ZNF224, SNAI1, TFAM, ZNF281, KIDINS220, FOXO4, ARID4A, ARNT, ZBED6, VHL, NFATC3, TBPL1, PCGF2, HIF1A, CREM, ILF2, RFXANK, HOXC8, FOXD3, PRDM1, LIMD1, H2AX, SOX5, ATOH1, KLF2, ELF3, FOXA2, DACH1, HDAC7, SOX3, PPARGC1A, SIM1, HIRA, KDM3A, MEF2D, ELL, HSF1, STAT5A, SMAD7, HOXD3, THRAP3, CDX1, RNF4, IKZF1, SSBP2, CDX2, ZNF536, PHC1, REL, SREBF2, TBX5, MRTFB, NOTCH2, HMGA1, PIAS3, NKX2-1, SUB1, PLAGL2, BMI1, NCOR1, RB1, TP73, FOXH1, FOXP3, SP3, TAX1BP3, SP100, NCOA3, STAT3, RUNX1, PAX6, SP1, MYOD1, E2F1, MLIP, MED26, ID2, WT1, NOSTRIN, NEUROD4, HAND2, MYBBP1A, MYB, TP63, MRTFA, FOXA1, BRCA1, SIX4, CEBPD, SRF, USF2, PHF1, PKNOX1, CREBBP, EGR1, CREB1, TCF7L1, RING1, STAT5B, TBP, MEF2C, PLAG1, HDAC4, SOX10, KDM5B, YY1, TBX6, ELK4, RELA, TBXT, IRF7, HIVEP2, COMMD3-BMI1, YBX1, GATA4, TWIST1, RNF2, NOTCH1, MYOG, GMNN, KMT2A, NFE2L2, NEUROG1, KLF15, PRDM5, AFF4, SOX2, EZH2, CREB3L1, CREB3L4, IRF8, NPAS4, SIRT1, DLX3, RBPJ, WBP2, SMAD2, FOSL1, TCF4, YAP1, ATN1, STAT1, ELK1, CARM1, ARID4B, EP300, HDAC1, ARNT2, GATA3, POU4F3, SMAD3, MTF1, CITED2, SP4, EOMES, POU2F1, MLX, TLE1, CEBPA, MNX1, STAT4, POU5F1, FLI1, ATF2, STAT6, NFKB1, FOXL2, NFATC2, TFAP2C, NFX1
Column: supp_gad.339903.120_Supplemental_Tables.xlsx-Table_S4-Table_S4_IPA_analysis_of_wild-type_GS_cells_under_1_oxygen
Caption: Supplemental Material

Genes (390): ING4, ATF2, RBM14, PDLIM1, EGR2, IRF4, SMAD4, DACH1, NKX2-1, HOXA4, CREB1, VAX2, COMMD3-BMI1, GLI2, AKNA, ZFPM1, FOXF1, IFI16, GTF2I, MSC, GATA6, GLI3, RELA, RRP1B, WTIP, KLF11, SIRT1, KMT2D, PHF1, IRF2, NOSTRIN, TWIST2, STAT5A, YAP1, MXD4, NAB2, TWIST1, HSF1, BCL6, SMARCA5, CTNNB1, SIX5, WDR5, BMI1, CNBP, DAXX, WWTR1, SRA1, RAD21, ID2, CEBPA, PYCARD, BRD7, HOXB13, FOSB, ID3, NKX2-3, TEAD4, LCOR, NFKBIA, IKZF3, MED4, GLI1, HEY2, PPP1R13L, IKZF1, HMGA1, POU4F1, STAT5B, ZNF433, NOTCH2, HNRNPK, ARID5B, NPM1, IRF8, PPARGC1A, ARID1A, NFKBIB, CLOCK, ING1, MESP2, STAT2, HOXC9, MED12, HAND2, MZF1, SP110, ZBTB5, NLRC5, PA2G4, EN1, CCDC62, HDAC8, MDM4, CDX1, IRF3, ZBTB16, HDAC2, SPZ1, KLF17, ZBTB7C, MEOX2, SMAD7, HAND1, NFKB1, EED, SUPT16H, MTA1, PAX3, KLF2, TP53, MYB, FOXM1, ATF4, RUNX3, RELB, IRF7, HTT, RUNX1, NFATC2, HOXA11, BCOR, HOXA3, KLF4, SNAI1, ASXL1, FEV, BCL3, PRDM16, MRTFA, SPI1, REL, NCOA2, FOS, YBX1, ATN1, SOX4, MECP2, NFKBIZ, TFDP1, IRF6, PIAS1, HOXD10, MEF2C, ERG, BMAL2, MYT1, HEY1, SMARCB1, GRHL3, USF1, FOXA2, HDAC1, GPS2, MLX, EOMES, CGGBP1, MEF2D, KLF5, LPXN, FHL2, POU2AF1, HSF4, DDIT3, SMAD3, CCNE1, NKX2-5, TOB1, SNW1, JUN, LDB1, ZEB2, MBD1, WT1, ETS2, RBM39, JADE1, TCL1A, TBX5, NHLH2, FOSL1, LMO2, CARF, GLIS2, TRIM25, LMO4, KLF10, EHMT1, NOTCH3, TEAD3, CDKN2A, E2F1, HOXC8, HLX, LEF1, ZNF613, FOSL2, HIF1A, EHF, MBD2, SSRP1, CDX2, CBX2, RNF2, PURA, TCF12, MED13, SP100, MED1, BCL6B, NCOA3, TSC22D3, RUNX2, NOTCH4, HMGB2, MYRF, KMT2C, NFATC4, DNAJB6, FUS, HIRA, MYOCD, MYC, ZEB1, STAT4, CARM1, FOXO3, MTPN, CXXC1, MYOG, KHDRBS1, TEAD1, EZH2, HDAC4, PML, PURB, MDM2, YY1, MSX2, SCML2, SATB2, POU2F1, TBX1, FOXC2, SP3, ZBTB49, KMT2B, TBX18, TCF4, JUNB, SOX2, SATB1, STAT1, PAX7, HNF4A, GATA2, TRIM24, HNF1B, SMARCA4, CNOT7, TRIM29, SOX6, SALL2, ING2, HOXD9, E2F3, PAX4, ATF3, AIP, ID4, SNAI2, IRF5, MYCN, SF1, TEAD2, TCF7L2, CALCOCO1, TCF3, WBP2, STAT6, SOX11, CREM, PLAGL1, TAF4, EBF4, HOXB9, EP300, AFF4, NFE2L2, BRMS1, IRF1, IRF9, VENTX, PAX1, FOXA1, EPAS1, PITX2, SPDEF, GATA3, ERF, ETV4, GATA4, HMGB1, PRDM1, PBX3, HOXA9, ECSIT, HOXA1, HDAC6, VHL, NFIC, SP1, NFIL3, SOX7, CBFB, BRCA1, MRTFB, MEF2A, FOXO4, HOXD3, SRF, PAWR, JUND, MED6, USF2, HOXA7, EGR1, APBB1, STAT3, ZMIZ2, MEIS1, PKNOX2, HDAC3, TP63, CEBPD, EGR3, SOX17, ETS1, ASB9, MED16, CTCF, FOXF2, NFIX, ARNT, HEXIM1, SMAD1, MED15, MESP1, MED14, MEN1, NOTCH1, ZFHX3, NFAT5, ZBTB33, BCLAF1, KMT2A, KLF6, KDM3A, HDAC5, SALL4, NCOR2, HBP1, PDX1, TFAP4, MYOD1, SP2, KLF1, ZNF148, ETV5, TFAP2A, MECOM, SREBF1, FOXP3, SMARCA2, TCF21, CEBPB, KAT2B, VDR, FOXL2, HDAC7, NEUROG1, POU5F1, TP73, HIC1, NPAS4, HOXA10, GFI1, CCND1, CREBBP, ID1
Column: supp_gad.339903.120_Supplemental_Tables.xlsx-Table_S7-Table_S7_IPA_analysis_of_Hif1a_KO_GS_cells_under_1_oxygen
Caption: Supplemental Material

Paper: PMC7849365
